Source: Rummagene, which extracts columns of genes from supplementary tables. Genes are given as human symbols even where the study used another organism, and not in the table's order.

Genes (30): CCN1, BACH1, PDCD4, SERPINE1, EVA1B, DCBLD2, IGFBP3, FRMD6, GLIPR1, GDF15, ARMC5, MT2A, CCDC50, UBA52, KRT9, MIB1, F3, ADGRA2, MICAL2, C1R, KRT1, STIM2, RDH10, H1-2, HMGCS1, NRP2, MORF4L2, MAPKAPK2, EPHA4, CEMIP
Column: 12276_2023_Article_966.nxml--Gene_name
Caption: 4. A total of 4990 proteins were identified from the TMT experiment (Supplementary Table **1**)  List of proteins identified in the proteomic analysis: siPIX vs. siPIX+RegF3KRT9KRT1HMGCSGDF15MICAL2COL4A3BPIPUBA52MT2AFRMD6DCBLD2CCDC50PAI-1MAPKAPK2CCN1BACH1GLIPR1MORF4L2ARMC5NRP2PDCD4CEMIPIGFBP-3C1REVA1BRDH10EPHA4MIB1H1-2ADGRA2STIM2

Paper: PMC10167251
